Paper: PMC2715950
Source: Rummagene, which extracts columns of genes from supplementary tables. Genes are given as human symbols even where the study used another organism, and not in the table's order.

Column: v1.xml-Table_1-Genesymbol
Genes (30): ADIPOQ AGRP ARL6 BBS1 BBS2 BBS4 BBS5 BBS7 CARTPT CNR1 CPE GCG GHRL GHSR GLP1R HTR2A HTR2C JAK2 LEP LEPR MC4R MKKS NPY1R NPY5R PLIN1 POMC SOCS3 STAT3 TTC8 TUB

Column: v1.xml-Table_3-Gene
Genes (9): GHRL GHSR GLP1R HTR2A JAK2 LEP LEPR NPY5R SOCS3
